Gene lists read by software from the paper's tables and supplementary files (Rummagene). Names were converted to human gene symbols, whatever the organism studied; row order is not kept.

Genes (7): ZFP42, RARA, E2F3, UQCRB, FLI1, NRF1, ZBTB33
Column: JO2021-6630535.nxml--TF
Caption: by the transcription factors including ZBTB33, NRF1, FLI1, ZFP143, UQCRB, ZFP42, E2F3, and RARA (**Table 2**)  Enriched transcription factors in mouseZBTB33NRF1FLI1ZFP143UQCRBZFP42E2F3RARA

Paper: PMC8035011
